Paper: PMC4281219
Source: Rummagene, which extracts columns of genes from supplementary tables. Genes are given as human symbols even where the study used another organism, and not in the table's order.

Column: pone.0115842.s005.xlsx-Sheet1-Unnamed_1
Caption: each RNA-Seq sample in order to reconstruct the networks. Our most significant gene pairs (**S1 Table**)  Gene pairs consisting of the ones that had a PCC above 0.7 and were in the lowest 40% of the range of the hypergeometric log10 scale. (XLSX)  Click here for additional data file
Genes (16): ALOX5AP, C1QB, CENPE, CENPF, FANCI, FCGR2A, KIF14, KIF23, LAPTM5, LMNA, MAD2L1, NEUROD2, NUSAP1, RAD51AP1, TLR2, TNFRSF1A

Column: pone.0115842.s005.xlsx-Sheet1-Unnamed_2
Genes (16): C1QA, C1RL, CAVIN1, CENPE, DSE, FANCI, FCER1G, KIF23, LAPTM5, MAD2L1, NSG2, RFC4, SRGN, TLR2, TMEM176B, TPX2

Column: pone.0115842.s005.xlsx-Sheet1-Unnamed_6
Genes (16): ADGRB3, ASPM, BUB1B, C1QB, CCNA2, CCNB1, CENPE, CENPF, FANCI, KIF14, KIF23, MCM2, NEUROD2, NUSAP1, TPPP, TPX2

Column: pone.0115842.s005.xlsx-Sheet1-Unnamed_7
Genes (16): BUB1B, CCNA2, CCNB1, CENPE, DEPDC1, FANCI, KIF23, MCM2, MCM3, MCM7, NSG2, RAD51AP1, SEC14L5, SLC6A1, TMEM176B, TPX2

Column: pone.0115842.s006.xlsx-Sheet1-Unnamed_1
Caption: networks with curated interaction data via STRING 9.1. As shown in Fig. 3 and **S2 Table**  Gene pairs with a PCC above 0.7 and the highest hypergeometric log10 scale values. (XLSX)  Click here for additional data file
Genes (9): AK5, FGF13, GRIN1, ICAM5, INA, NEFM, RYR2, SYT13, VSNL1

Column: pone.0115842.s006.xlsx-Sheet1-Unnamed_2
Genes (19): CACNG3, CDH18, CHD5, CPLX2, GABRA1, GABRG2, INA, KCNC2, KCNK1, NEFH, NEFM, NRGN, SHANK2, SLC12A5, SNAP25, SULT4A1, SV2B, SYN1, VSNL1

Column: pone.0115842.s006.xlsx-Sheet1-Unnamed_6
Genes (14): AK5, CAMKV, CENPU, EZH2, GABRG2, ICAM5, INA, KIF15, NEFM, RYR2, SLC12A5, SYT13, TOP2A, VSNL1

Column: pone.0115842.s006.xlsx-Sheet1-Unnamed_7
Genes (20): BUB1B, CACNG3, CCK, CKAP2, CPLX2, GABRA1, GABRG2, INA, JPH3, KCNC2, NEFH, NEFM, NRGN, RACGAP1, SEC14L5, SHANK2, SLC12A5, SNAP25, SULT4A1, VSNL1

Column: pone.0115842.s007.xlsx-Sheet1-Epigenetic_Enzymes
Caption: this, we created a discrete gene list consisting of 464 genes (through KEGG Pathways) (**S3 Table**)  Gene list containing 464 genes are either epigenetic modulators, or genes implicated in the Notch, Shh and Wnt Pathways (though KEGG Pathways). (XLSX)  Click here for additional data file
Genes (46): AIRE, ASH1L, ASH2L, ASXL1, ASXL2, ASXL3, ATAD2, ATAD2B, ATRX, BAZ1A, BAZ1B, BAZ2A, BAZ2B, BPTF, BRD1, BRD2, BRD3, BRD4, BRD7, BRD8, BRD9, BRPF1, BRPF3, BRWD1, BRWD3, CARM1, CBX1, CBX2, CBX3, CBX4, CBX5, CBX6, CBX7, CBX8, CDY1, CDY2A, CDYL, CDYL2, CECR2, CHD1, CHD2, CHD3, CHD4, CHD5, CHD6, RIOX1

Column: pone.0115842.s007.xlsx-Sheet1-Unnamed_1
Genes (40): CHD7, CHD8, CHD9, CREBBP, CXXC1, DIDO1, DPF1, DPF2, DPF3, EHMT1, EHMT2, ELP3, EP300, EZH1, EZH2, FBXL19, FBXO10, FBXO11, G2E3, GTF3C4, HDAC1, HDAC10, HDAC11, HDAC2, HDAC3, HDAC4, HDAC5, HDAC6, HDAC7, HDAC8, HDAC9, ING1, ING2, ING3, ING4, ING5, INTS12, JARID2, JMJD1C, KDM7A

Column: pone.0115842.s007.xlsx-Sheet1-Unnamed_2
Genes (44): JMJD6, KAT2A, KAT2B, KAT5, KAT6A, KAT6B, KAT7, KAT8, KDM1A, KDM1B, KDM2A, KDM2B, KDM3B, KDM4A, KDM4B, KDM4C, KDM4D, KDM4E, KDM5A, KDM5B, KDM5C, KDM5D, KDM6A, KDM6B, KDM8, KMT2A, KMT2C, KMT2E, L3MBTL1, L3MBTL2, L3MBTL3, L3MBTL4, MBD1, MBD2, MBD3, MBD4, MBD5, MBD6, MBTD1, MLLT10, MLLT6, MPHOSPH8, MSL3, MTF2

Column: pone.0115842.s007.xlsx-Sheet1-Unnamed_3
Genes (50): JADE1, JADE2, JADE3, NAT10, NCOA1, NCOA3, NCOA6, NSD1, PBRM1, PHF1, PHF10, PHF11, PHF12, PHF13, PHF14, PHF19, PHF2, PHF20, PHF20L1, PHF21A, PHF21B, PHF23, PHF3, PHF6, PHF7, PHF8, PHIP, PHRF1, PRDM1, PRDM10, PRDM11, PRDM12, PRDM13, PRDM14, PRDM15, PRDM16, PRDM2, PRDM4, PRDM5, PRDM6, PRDM7, PRDM8, PRDM9, PRMT1, PRMT2, PRMT3, PRMT5, PRMT6, PRMT7, PRMT9

Column: pone.0115842.s007.xlsx-Sheet1-Unnamed_4
Genes (46): KMT5A, PRMT8, PYGO1, PYGO2, RAG2, RAI1, RSF1, SCMH1, SCML2, SETD1A, SETD1B, SETD2, SETD3, SETD4, SETD5, SETD6, SETD7, SETDB1, SETDB2, SETMAR, SFMBT1, SFMBT2, SHPRH, SIRT1, SIRT2, SIRT3, SIRT4, SIRT5, SIRT6, SIRT7, SMARCA2, SMARCA4, SMYD1, SMYD2, SMYD3, SMYD4, SMYD5, SP100, SP110, SP140, SP140L, TAF1, TAF1L, TAF3, TCF19, TCF20

Column: pone.0115842.s007.xlsx-Sheet1-Unnamed_5
Genes (12): NSD2, NSD3, TRIM24, TRIM28, TRIM33, TRIM66, UBR7, UHRF1, UHRF2, UTY, ZMYND11, ZMYND8

Column: pone.0115842.s007.xlsx-Sheet1-Notch_Pathway
Genes (24): ADAM17, CREBBP, CTBP1, CTBP2, DVL1, DVL3, EP300, HDAC1, HDAC2, HES1, KAT2A, KAT2B, MAML1, MAML3, MFNG, NCOR2, NCSTN, NOTCH2, NOTCH3, NUMB, PSEN1, PSEN2, RBPJ, SNW1

Column: pone.0115842.s007.xlsx-Sheet1-Unnamed_8
Genes (23): APH1A, CIRSR, DLL1, DLL3, DLL4, DTX1, DTX2, DTX3, DTX3L, DTX4, DVL2, HES5, JAG1, JAG2, LFNG, MAML2, NOTCH1, NOTCH4, NUMBL, PSENEN, PTCRA, RBPJL, RFNG

Column: pone.0115842.s007.xlsx-Sheet1-Shh_Pathway
Genes (28): BMP2, BMP5, BMP6, BMP8A, BMP8B, BTRC, CSNK1A1, CSNK1D, CSNK1E, CSNK1G2, GAS1, GLI1, GLI2, GLI3, LRP2, PRKACA, PRKACB, PRKACG, PRKX, PTCH1, SHH, WNT1, WNT10B, WNT11, WNT2, WNT2B, WNT5A, WNT8B

Column: pone.0115842.s007.xlsx-Sheet1-Unnamed_11
Genes (28): BMP4, BMP7, CSNK1A1L, CSNK1G1, CSNK1G3, DHH, FBXW11, GSK3B, HHIP, IHH, PTCH2, RAB23, SMO, STK36, SUFU, WNT10A, WNT16, WNT3, WNT3A, WNT4, WNT5B, WNT6, WNT7A, WNT7B, WNT8A, WNT9A, WNT9B, ZIC2

Column: pone.0115842.s007.xlsx-Sheet1-Wnt_Pathway
Genes (50): APC, BTRC, CACYBP, CCND2, CCND3, CREBBP, CSNK1E, CSNK2A2, CTBP1, CTBP2, CTNNB1, CTNNBIP1, DKK1, DVL1, DVL3, EP300, FZD1, FZD6, FZD7, JUN, MAPK10, MAPK9, MMP7, MYC, PLCB2, PLCB4, PPP2CB, PPP2R1A, PPP2R5A, PPP2R5B, PPP2R5D, PPP3CA, PPP3R1, PRKACA, PRKACB, PRKX, PSEN1, RHOA, ROCK2, RUVBL1, SFRP1, SFRP4, SIAH1, SKP1, SMAD2, SMAD4, TBL1X, TCF7, TP53, WIF1

Column: pone.0115842.s007.xlsx-Sheet1-Unnamed_14
Genes (48): APC2, AXIN1, CAMK2B, CAMK2G, CCND1, CSNK1A1, CSNK2A1, CUL1, DAAM2, DKK4, FBXW11, FRAT2, FZD2, FZD5, FZD9, GSK3B, LEF1, LRP5, LRP6, MAP3K7, MAPK8, NFATC1, NFATC3, NFATC4, PLCB1, PLCB3, PPP2CA, PPP3CC, PRKACG, PRKCA, PRKCB, PRKCG, RAC1, RAC2, RAC3, SFRP5, SMAD3, TBL1Y, TCF7L2, WNT1, WNT10B, WNT11, WNT2, WNT2B, WNT4, WNT5A, WNT7A, WNT8B

Column: pone.0115842.s007.xlsx-Sheet1-Unnamed_15
Genes (41): AXIN2, CAMK2D, CER1, CSNK1A1L, CSNK2B, CXXC4, DAAM1, DKK2, DVL2, FOSL1, FRAT1, FZD10, FZD3, FZD4, FZD8, NKD1, NKD2, NLK, PORCN, PPP2R5E, PPP3R2, PRICKLE1, PRICKLE2, RBX1, ROCK1, SENP2, SFRP2, SOX17, TBL1XR1, TCF7L1, VANGL2, WNT10A, WNT16, WNT3, WNT3A, WNT5B, WNT6, WNT7B, WNT8A, WNT9A, WNT9B
